Paper: PMC2955589
Source: Rummagene, which extracts columns of genes from supplementary tables. Genes are given as human symbols even where the study used another organism, and not in the table's order.

Column: 1741-7015-8-54-S8.XLS-Sheet1-Unnamed_1
Caption: and by the kiwifruit intervention, respectively, as compared to the control group (Additional files **8**)  Additional file 8Table S4: Gene transcripts upregulated in the antioxidant-rich diet -group vs. controls (LIMMA, p < 5%)  Click here for file
Genes (388): AACS ABI2 ABRAXAS1 ACACA ACAD11 ACAD9 ACE2 ACOX3 ACVR2A ADNP AGBL3 AGPAT3 AK5 AKAP1 AKAP10 AKT2 ALCAM ANKAR ANKRD12 ANKRD36B ANXA6 AOC3 AP2A2 AP4B1 ARHGAP32 ARV1 ASAP2 ASIC2 ATP1A1 ATRX ATXN2 B3GALNT2 B4GALT6 BAG2 BEX4 BHLHE41 BMP5 BRD2 BTF3L4 C12orf60 C1orf115 CACNB3 CAPZB CASK CASZ1 CATSPERE CCAR1 CCN6 CD28 CDK6 CEP128 CEP135 CEP20 CEP76 CFAP418 CFAP46 CFH CFL2 CHD1L CHD2 CHKA CHML CHRNB1 CIZ1 CLCC1 CLDN10 CLEC4C CLN8 CLTA CNPY4 CNTNAP5 COMMD6 CPEB3 CPSF6 CTLA4 CXorf58 CYP19A1 CYP4V2 CYTH2 DCAF16 DCAF4 DCUN1D4 DDB1 DDX31 DHX37 DNAJC16 DPH5 DPY19L1 DUSP4 DYNC1I1 DYRK1A EIF2AK4 ELOVL1 ELP1 EMCN EPB41L2 EPPK1 ERCC2 ERCC6 ERF EXO1 F11 FAM167A FAM241B FASTKD2 FBXL14 FBXL17 FBXO15 FBXO22 FBXO25 FEN1 FER FETUB FEZ2 FGFR1 FNTA FOXD4 FRMD6 FUS G2E3 GABRQ GALK2 GARIN4 GATA3 GCC1 GCNT2 GLRA1 GRAP GRSF1 GTF2F2 GTF2H1 GTF2H4 GTF2I GTPBP4 GYS1 GZMM HDAC9 HDDC2 HHAT HLA-F HMG20A HSDL1 HSPH1 ICMT ID4 IDI2 IFT27 IL7 IMMP1L INTS10 IRAG2 IRGQ IRS1 ISL1 ITGB8 ITIH4 KCNIP3 KIAA1549L KIAA1958 KICS2 KIF20B KIF5C KLHDC10 KLHL23 KLHL9 KLRC3 KNOP1 KPNA6 LARP4 LATS1 LETM1 LIG1 LMBR1 LMO4 LNPEP LRFN3 MACF1 MACIR MAPK4 MAST2 MCOLN1 MED23 MEI1 MEN1 MEP1B METTL16 MEX3B MFAP3L MICAL3 MIER1 MINAR1 MOCS2 MPHOSPH9 MRE11 MRPL4 MRPL42 MRPS25 MRTFA MSI2 MSMB MSR1 MTCL3 MTNAP1 MYADM MYNN MYO1E MYRF NAA16 NAF1 NCKAP1L NDRG2 NEXMIF NIPAL3 NMNAT1 NMT2 NRF1 NRXN3 NSMF NSUN4 NTAN1 NUP160 OR51E2 OSBP OTUD7B OXR1 PAM PAPOLG PAPPA PARG PATL1 PAWR PCED1A PCMT1 PCYOX1 PDLIM2 PDPN PDXDC1 PER3 PEX13 PEX7 PHETA2 PITX1 PKP4 PLD1 PMP22 POU6F1 PPAT PRKAA1 PRKAA2 PRKRA PRMT1 PROC PROCR PROSER3 PRPF8 PRR29 PSMG4 PUS7L RAB11FIP3 RAB25 RANBP2 RAPGEF6 RAPH1 RARS2 RBBP6 RBPMS RD3 RDH13 RHOF RMP64 RNASET2 RNF146 RNF167 RNF180 RNF207 RPL39 RPRD2 RUFY2 RUNX2 RUSC1 RYR2 SCN1A SEC61A1 SELENOI SERF1A SGO2 SGSM3 SIRT4 SIX1 SLC16A14 SLC16A3 SLC1A6 SLC25A42 SLC35F5 SLC9D1 SLFN11 SMAD9 SMARCB1 SMC6 SMDT1 SMIM7 SNRPE SNRPN SNX16 SNX24 SNX5 SOCS5 SOCS7 SORCS3 SP3 SPNS1 SRSF11 SST STBD1 STIL STX19 SYMPK SYNCRIP SYNRG TAF3 TAF6L TBC1D25 TCAF1 TCEAL1 TCEAL4 TCF7L2 TEX36 TFAP2C TGS1 THAP2 THAP9 TIMM8B TLL1 TMEM242 TMEM97 TMPRSS11B TNPO1 TOP6BL TRAPPC2B TRAPPC6B TRHDE TRIM13 TRIM2 TRIM4 TRIM43 TSEN54 TSPAN3 TTC19 TTC39C TTC8 TTL UCHL5 UGGT2 ULK2 USHBP1 USP21 UST VPS13D WDR17 WDR19 WDR59 WHR1 WNT2B WNT9A YLPM1 ZC3H12C ZCCHC10 ZDHHC16 ZFAND5 ZHX2 ZMAT3 ZMYM4 ZNF140 ZNF250 ZNF253 ZNF254 ZNF268 ZNF284 ZNF311 ZNF318 ZNF557 ZNF567 ZNF75D ZNF765 ZNF770 ZNF786 ZNF827 ZXDB

Column: 1741-7015-8-54-S10.XLS-Sheet1-Unnamed_1
Caption: downregulated by the antioxidant-rich diet intervention and by the kiwifruit intervention, respectively (Additional files **10**)  Additional file 10Table S6: Gene transcripts downregulated in the antioxidant-rich diet-group vs. controls (LIMMA, p < 5%)  Click here for file
Genes (639): ABCA4 ABCB5 ABCC3 ABCC4 ABCG4 ACAN ACKR5 ACMSD ACSL6 ACTN2 ADARB2 ADCY1 ADCY2 ADORA1 AIMP2 ALDH5A1 ALG14 ALPG AMBP AMELY AMH ANK2 ANXA2 AOPEP APBA1 APEH APOA1 APOBEC4 APOE AR ARFGEF3 ARHGAP29 ARHGEF15 ARHGEF16 ARL17B ARNT ARTN ASB5 ASCL3 ATP11A ATP13A4 ATP2B3 ATP6V1C2 ATP8A2 AUTS2 BAIAP2 BBOF1 BDKRB1 BIVM BLTP1 BMP1 BMP4 BMPER BOC BOK BPIFA2 BTNL2 C18orf54 C1orf21 C20orf141 C5AR2 C5orf47 CA7 CABLES1 CABS1 CADM2 CADPS2 CAMK1G CAMK2B CAMSAP3 CAP2 CAPRIN1 CARS1 CASKIN1 CASP14 CBLB CBLN2 CC2D2A CCDC150 CCDC40 CCDC60 CCDC74B CCL18 CCL23 CD163L1 CDC14B CDC42EP1 CDC42SE1 CDCA3 CDH1 CDHR2 CDKN1A CDKN2A CDS1 CEACAM1 CEACAM3 CELA3A CFAP206 CFAP43 CFAP74 CFAP92 CHADL CHD6 CHML CHST3 CIBAR1 CKM CLNK CNR1 COG6 COL21A1 COL22A1 COL27A1 COL3A1 COL6A1 COL6A3 COX5B COX8C CPA2 CPNE9 CPXCR1 CRAMP1 CRP CSH1 CSMD2 CSRNP3 CTXN3 CYP19A1 CYP1A2 CYP2U1 CYP39A1 CYP3A4 DAZAP2 DAZL DCLK1 DCUN1D3 DDAH1 DEFB104A DEUP1 DGAT2 DHRS12 DIO2 DIPK2B DKK3 DLEU7 DLX6 DNAH10 DNAH17 DNAI7 DNAJC13 DNAJC5 DNAL1 DNASE1 DOCK6 DPH1 DPPA2 DPYSL5 DRD2 DRD3 DTD1 DTX3 DUSP15 DUSP7 DYNLL2 ECM2 EDDM3A EDDM3B EEF1AKMT2 EFCAB6 EFEMP1 EFNA2 EFNB1 EFNB2 EGR3 EHD1 EHHADH ELAVL2 EPS8L2 ESR1 ETV1 ETV5 EVX1 EYA3 F10 FAAP20 FAM124A FAM135A FAM181B FAM186A FAM20A FBF1 FBH1 FBLN2 FBN2 FBXL22 FCGR2A FERD3L FETUB FEZF2 FGFR2 FGFR4 FMN2 FMOD FOXL2 FOXP2 FOXS1 FRAS1 FTCD FUT6 GAB4 GALNT13 GARIN1B GBP6 GBX1 GCM2 GGACT GHSR GIT2 GK2 GLDN GLP1R GLS GNB1L GPATCH4 GPC3 GPD1 GPR173 GREM2 GRINA GRM1 GRM4 GSTZ1 GTF2A1L GYPE H1-1 H2BC5 HABP4 HECTD2 HFE HHLA2 HIPK2 HLA-E HMCN2 HMG20B HMGB3 HNRNPM HOXB6 HR HS1BP3 HSD17B2 HTRA4 ICAM1 IDH1 IFNA1 IFNA16 IFNW1 IFT80 IGF2 IGSF3 IL17D IL31RA IMPG2 INSM2 INSRR INTS4 IQCE IQCF6 IRF6 ITGB1 ITGB5 JAG2 JAK3 JPH1 KANK3 KATNB1 KBTBD2 KCNH8 KCNK13 KCNQ1 KDM4B KIF13A KIF6 KITLG KLHL35 KLK15 KLKB1 KRT17 KRT2 KRT8 KY LACRT LAMA3 LHX6 LIN28B LIPE LMCD1 LONRF2 LPCAT2 LPIN3 LRRC2 LRRC63 LRRFIP2 LRTOMT LSS LTB4R2 LTO1 LY6D LYPD3 LYSMD1 LZTS2 MAEL MAGEA10 MAGEB4 MAGI2 MAML3 MAP3K19 MAPT MARVELD2 MC3R MCC MECOM MEFV METTL15 MFGE8 MICALL2 MKX MLLT1 MMP20 MOB3B MR1 MRAP MRAP2 MRC1 MRGPRX4 MSL3 MSRA MSX2 MTBP MTUS1 MUC3A MUC5AC MUCL1 MUSK MYBPC3 MYH11 MYH14 MYL3 MZT1 NACC1 NAT16 NCAM2 NCAPG NCOA3 NECAB1 NECTIN1 NEDD9 NEFM NETO1 NF2 NFE2L2 NFYC NGRN NHSL1 NIN NKAPL NLGN1 NLRP11 NOBOX NOTCH3 NOX3 NPAP1 NPNT NPPC NPR1 NPR2 NR0B1 NR2F2 NRG1 NRIP2 NRP2 NRTN NSD1 NT5DC3 NTRK3 NUPR1 OR10A4 OR2F1 OR51E1 OSR2 OTP P2RX6 PACRGL PADI2 PAH PALLD PALMD PANK2 PAPSS2 PARVA PBOV1 PC PCBP3 PCIF1 PCNT PCSK6 PDPN PEX10 PFKFB2 PGM5 PIERCE1 PIF1 PIK3C2A PIK3C3 PIPOX PITPNC1 PLA2G4F PLCB4 PLEKHA5 PLEKHN1 PLIN1 PLPP3 PLSCR2 PMEPA1 PMF1 PNO1 PODNL1 POF1B POLR2A POMT2 POPDC3 PPARG PPP3CC PRAME PRDM5 PRKAA2 PRKCB PRKCZ PRKD3 PRMT8 PRPF18 PRSS16 PRSS23 PRSS54 PSCA PSD3 PSMB1 PTBP1 PTGR1 PTK7 PTPN11 PTPRJ PURB PVR RAB17 RAB3D RAB3IP RAG1 RALGPS2 RBBP6 RBM48 RFTN2 RHCE RHO RHOBTB3 RHOJ RIMBP2 RIMOC1 RIMS1 RIMS4 RNF128 RNF17 RNF212 RNF7 ROR1 RPF1 RPS9 RSPO3 RTEL1 RTKN RTN4RL1 RUFY2 SACK1A SAMD4A SAMM50 SCGB1A1 SCGB1D1 SCGB1D2 SCGB2A2 SCN8A SCRT1 SDC3 SDK2 SEC14L3 SECTM1 SEMA5A SENP8 SERPINB13 SERPINB7 SESN3 SFXN5 SH2D4B SH3D19 SKIL SLC16A2 SLC19A1 SLC22A25 SLC25A10 SLC25A37 SLC26A4 SLC27A2 SLC33A2 SLC35F5 SLC39A14 SLC39A8 SLC4A3 SLC52A3 SLC6A18 SLC6A2 SLC6A7 SLC7A4 SLC7A8 SLIT3 SLX9 SNAPC5 SOBP SOX18 SOX30 SOX5 SOX6 SP1 SPN SPRR1A SRCAP SREBF1 SRRM2 ST6GAL2 STC1 STRA6 SV2B SYCE2 SYDE1 SYNE1 SYT9 TAS2R16 TBC1D2B TBCD TBL2 TBX5 TCAF2 TCF21 TEAD2 TEX13A TEX14 TEX9 TFB2M TGFB2 TGM4 THNSL1 THRAP3 TIMELESS TMC4 TMC5 TMED6 TMEM108 TMEM158 TMEM40 TMEM74 TMEM92 TOR1AIP2 TOX TP63 TPM4 TRIM10 TRIM42 TRIM9 TRIML2 TRIP13 TROAP TSHB TSPAN12 TSPAN15 TSPAN16 TSPAN5 TSPEAR TTC38 TTLL6 TUBAL3 TXN UBA1 UBE4B UGGT2 UNC5C USP22 UVSSA VANGL1 VN1R1 VPS16 VSIG1 VSNL1 VTN VWA5B2 WDFY3 WDR1 WDR41 WDR90 WFDC13 WNK4 WNT3 WNT6 WTAP WWC2 XIAP XPNPEP3 ZBTB43 ZBTB7A ZDHHC18 ZFHX4 ZFR ZNF286A ZNF324B ZNF398 ZNF407 ZNF423 ZNF469 ZNF502 ZNF528 ZNF594 ZNF621 ZNF639 ZNF667 ZNF70 ZNF701 ZNF717 ZNF784 ZNF804B ZNF81 ZNRF3 ZSCAN10 ZSWIM2

Column: 1741-7015-8-54-S11.XLS-Sheet2-Unnamed_1
Caption: Seventy of these were upregulated in both intervention groups. Compared to the control group, **11**  Additional file 11Table S7: Gene transcripts downregulated in the kiwifruit -group vs. controls (LIMMA, p < 5%)  Click here for file
Genes (484): A2ML1 ABCA9 ABCC6 ABO ABRA ACACB ACAN ACHE ACSL6 ADAM19 AGRP AIF1L ALDH1L2 ALPG AMBP AMPD1 ANGPTL1 ANGPTL2 AOX1 APOBEC2 ARG1 ARHGAP5 ARHGEF12 ARID1B ARID5B ASIC4 ASIP ASPG ATF3 ATP1B4 ATP2B3 ATP2C2 AVPR1A B3GAT3 B3GNT7 BACE2 BATF2 BCL2L14 BIN3 BIRC5 BIVM BMP6 BPHL BRS3 BSPRY BTNL2 C18orf54 C1QL1 C1QTNF1 C20orf141 C4A C8orf34 CACNA1B CACNG8 CALML3 CALN1 CAMK2N1 CAMKK1 CARTPT CATSPER3 CAVIN4 CCDC197 CCDC198 CCDC74A CCDC85A CCDC87 CCL14 CCL16 CCL18 CCL23 CCNB1 CCP110 CD44 CDC20 CDC42SE1 CDH26 CDKL1 CELA2B CENPN CENPO CFAP43 CFAP74 CFC1 CFTR CHRM5 CHRNA4 CILK1 CKM CLCNKA CLDN1 CNBD1 CNIH3 CNR1 CNTN5 COG6 COL3A1 COL4A3 COL6A1 COL9A2 COX5B CPNE9 CRAMP1 CRHR2 CSH1 CSMD1 CST11 CUL7 CYLC1 CYP2U1 DAB1 DAZAP2 DCAF16 DCD DCUN1D3 DEPDC1 DEUP1 DGAT2 DHRS7 DNAH1 DNAH2 DNAJB8 DNAL1 DNASE1 DOCK6 DOCK9 DPYSL3 DRD2 DZIP1 EDDM3B EFCC1 EFEMP1 EFNB1 EFNB2 EGR3 EIF5B EPHA7 EPO ERGIC3 ERI2 ESR1 ESR2 ESRRB ETV5 EVX1 EXOSC7 F10 FAM161A FAM174B FAM186A FAM20A FAM217A FARP1 FBN2 FBXO27 FBXO31 FCAR FGF5 FILIP1 FLG FMN2 FMOD FOLH1 FOXF1 FOXP2 FOXS1 FREM3 FTCD GABBR2 GALR2 GATA6 GBX2 GIT2 GK2 GLIS3 GLS GPD1 GPR173 GPX8 GRB7 GRM1 GRM4 GSTO2 GTSE1 GYPE H2AC25 H2AC7 HACD4 HAS3 HECTD2 HHIP HJURP HLCS HMCN2 HMGA2 HOGA1 HOXA11 HOXD3 HRH3 HSF2BP HTR7 HTRA4 IGSF3 IL31RA IL4I1 INSL6 INTU IQCF6 IQCK IRAK2 IRS4 ITGA8 IZUMO2 JCAD KANK3 KCNK13 KCNK7 KCNN3 KCTD14 KERA KIF12 KIF13A KIFC1 KIRREL1 KLHL34 KLK13 KMT2A KRT12 KRT17 KRT8 KRT83 L1TD1 LACRT LAMA2 LHX4 LMTK2 LPO LRP1 LRRC2 LRRC8E LTB4R LTBP1 LY6H MACROH2A1 MAGEB1 MAGEE2 MAGI1 MANEA MAP1LC3A MASP2 MCC MCTP2 MED12L MESP1 MEX3D MGP MMD2 MMP12 MMP17 MMP20 MRAP2 MRC1 MRGPRX4 MRTFB MT1E MTBP MUSK MYCN MYH11 MYLK3 MYO1B MYT1L NAA30 NCAM2 NCDN NCOA3 NEBL NELL1 NFE2L2 NPR1 NPR2 NQO1 NR2C1 NR5A2 NTN3 NUTM2F OLA1 OLAH OR10H2 OR2F1 OR2K2 OR2L2 OR51E1 OR8D2 OSGIN2 OSMR OSR2 PAGR1 PAPPA2 PAPSS2 PARVA PCDH7 PCDHAC1 PDE4D PELO PHACTR1 PIEZO2 PIK3C2A PLD1 PLEKHH2 PLEKHN1 PLK3 PLK4 PLN POFUT2 PPFIBP1 PRDM12 PRDM2 PRDM5 PRDM8 PRDX2 PRELP PRIM2 PRKCZ PRL PRLR PRSS23 PRSS54 PSMB1 PTOV1 PTPN2 PUM2 QTRT2 RAB11FIP5 RAB30 RAI2 RAPGEF3 RBFOX2 RBM33 RBPJL RBPMS RCBTB1 RDH12 RECQL5 REEP3 RGS7 RGS8 RHBDD3 RILPL1 RIMKLA RIMS1 RIPPLY2 RMC1 RNASE1 ROM1 ROPN1L RPGRIP1L RPL13 RRP12 RSPH10B RSPO1 RTKN RTN4RL1 RUNX3 RYR1 SAMD14 SAP30L SBSPON SCARA5 SCIN SCN10A SCNN1D SEC14L2 SERPINB13 SERTAD4 SESN2 SETDB2 SFRP1 SGCA SGK2 SGSM1 SH3KBP1 SHANK2 SIGLEC8 SIX1 SIX4 SLC13A3 SLC25A30 SLC25A37 SLC26A1 SLC26A9 SLC27A2 SLC35F1 SLC35F5 SLC35G1 SLC39A5 SLC6A1 SLC7A11 SMAD3 SMC1A SMCO1 SMURF1 SOBP SOHLH2 SORCS2 SPATA25 SPATA31E1 SPATA32 SPEG SPINK6 SPRR3 SPTBN1 SRGAP3 ST8SIA3 STK32A STRA6 STS STXBP4 SULT1C4 SYCE2 SYCN SYCP1 SYN1 SYT1 TAAR2 TANC2 TAS2R16 TBX5 TBXT TCF21 TEX13A TEX14 TEX15 TEX35 TFAP2B TFG TH THAP11 THNSL1 TIAM2 TM4SF1 TMEFF2 TPD52L1 TRPM1 TSC22D3 TSPAN32 TSSK2 TSSK6 TTC23 TTC23L TTN TWF1 TXNDC8 TYMS U2AF2 UBALD1 UBE4B ULK4 URB1 USP22 VASH1 VASN VPS16 VSNL1 WDR25 WDR90 WDR91 WSCD2 WTAP WWTR1 XKRX XPNPEP3 XRCC3 YY1 ZFHX4 ZMYND11 ZNF224 ZNF502 ZNF585A ZNF641 ZNF667 ZNF669 ZNF771 ZNF839 ZP1

Column: 1741-7015-8-54.nxml--Gene_Symbol
Caption: genes involved in signal transduction, including the two G protein-coupled receptors: bitter taste receptor (TAS2R1**6**)  Genes that were significantly regulated in the kiwifruit group when compared to controlsCKMNTN3GPR173NHEDC1CTNND1
Genes (5): CKM CTNND1 GPR173 NTN3 SLC9B1

Column: 1741-7015-8-54-S9.XLS-Sheet1-Unnamed_1
Caption: applications looking for patterns with regard to biological processes or pathways. A total of 56**9**  Additional file 9Table S5: Gene transcripts upregulated in the kiwifruit-group vs. controls (LIMMA, p < 5%)  Click here for file
Genes (385): ABHD11 ABRAXAS1 ACAP2 ACP3 ADAM9 ADAMTS5 AHSA1 AK5 AKAP5 AKR1D1 ALKBH1 AMACR ANGPT1 ANKRD1 ANKRD35 ANKRD50 ANO1 AP4B1 APBA2 ARHGEF12 ARV1 ASXL3 ATL2 ATXN3 AZI2 B3GLCT BAALC BBS12 BBS9 BCAN BCDIN3D BCL2L15 BEX4 BLOC1S4 BMP2 BRCC3 BTF3L4 BTN2A2 C1orf21 C4orf46 C6orf141 CAAP1 CARMIL1 CCR4 CD70 CD99L2 CDADC1 CDC14A CDH18 CDH20 CEP41 CEP76 CERS5 CFAP276 CFAP46 CFAP70 CHEK2 CHKA CHML CHRNA9 CLCN3 COA7 COL14A1 COX15 COX20 CPSF2 CRIPTO CSGALNACT2 CST2 CTNND1 CXCL2 CXCL6 CYP2C9 DAPK3 DCAF16 DDR1 DIPK1B DNAAF2 DNAAF3 DNAAF9 DNAI4 DNAJB4 DNASE1L3 DPP4 DPY19L2 DRC2 DTX1 DYNC2H1 EFCAB12 EGR1 EGR2 EID2B EIF4A2 EIF5B ELMOD2 EPB41L3 EPPK1 ERCC6 ESF1 ETS1 EXOSC2 EXOSC6 FAAP100 FAM117B FAM120A FAM199X FAM241B FAM76B FBXO4 FBXW2 FCRLA FMN1 FOXRED2 FRMD6 FRMPD2 FSD1L FXR1 FYRD1 GART GATA3 GCNT2 GHRHR GIN1 GOSR2 GPR174 GPR22 GPR85 GTF2F2 GTF2H4 HBS1L HCFC2 HDGFL3 HECTD1 HHAT HOXA9 HPSE2 HS2ST1 HS6ST3 HSD17B14 HSDL1 HSF2 HSP90AB1 HSPA12A HSPH1 IFT122 IL7 ILF3 IREB2 ISL2 ITPRIPL2 KCNAB3 KCNIP2 KCNU1 KLHDC7A KLHL32 KLHL35 KLHL6 KNOP1 KNTC1 KRT13 L3MBTL2 LACC1 LARP1B LATS1 LBP LCA5 LCE2B LCORL LEKR1 LIAT1 LIN7C LIX1L LONP1 LRP5 LRRC73 LYRM2 MAN1A2 MANEA MAP3K2 MAP3K20 MBD1 MECOM MEI1 METTL21A MEX3C MEX3D MFAP3 MLLT3 MMAA MPZL1 MRPL30 MRPS31 MS4A3 MS4A6A MSI2 MTBP MTMR1 MYCL MYO10 NAAA NANOG NCKAP1L NCKAP5L NDRG2 NDUFB6 NEK3 NFE2L3 NFIB NFYB NHLRC2 NKX6-1 NMRK1 NMT1 NOL4L NPAT NREP NRP1 NT5DC1 NUF2 NUMBL OGDH OGFOD1 OPA3 OPCML OPN3 OR51E2 OR5H1 ORC5 OSBPL10 P2RY4 PACRGL PAPPA PATJ PATZ1 PCDHA3 PCDHGA11 PDE4A PDE4DIP PDE8A PEA15 PEX13 PHF8 PIGY PIP4K2B PKD1L2 PLD6 PLEKHA7 PMEPA1 PMS1 PRKD3 PRKRA PROCR PRR14 PTPN11 RAB28 RAB3GAP1 RAB4A RABEP1 RABL2A RANGAP1 RBFA RBL1 RBM15 RBM34 RCC1L RDH10 REV1 RHOBTB3 RIC1 RIMKLB RMND5A RMP64 RNF180 RUNX1 SCAMP1 SCLT1 SCRN3 SELENOI SEPSECS SERPINB2 SERTM1 SGSM3 SHC1 SIAH1 SLC16A3 SLC35A3 SLC39A9 SLC4A7 SLC51A SLC52A1 SLC8A1 SLC9B1 SMARCA4 SMC5 SNAPC5 SNX19 SOCS1 SOCS2 SOCS6 SOWAHC SPATS2 SPG7 SPHK1 SPRING1 SRR SRSF1 SRSF3 SSPN STC1 STK17B STK4 STRBP SUN5 SUOX SYNPO2 TAF10 TAF6L TANC1 TBCC TCAF1 TCF4 TCHP TEX11 TFB2M TFDP1 THAP9 TIPIN TM4SF1 TMEM168 TMEM38B TNKS2 TNPO1 TPP2 TRAPPC10 TRAPPC13 TRIM42 TRIM65 TRIO TRMO TSC22D2 TSEN15 TSGA10 TTLL9 UBE2D2 UBE2Q1 UCHL5 ULK2 USP2 USP21 USP42 USP6NL USP9X VCAM1 VGLL1 VGLL3 VPS50 WASL WDR19 WDR5B WDR89 WNT10A XRRA1 YLPM1 ZFP28 ZFP69 ZKSCAN7 ZMAT3 ZMYM6 ZNF202 ZNF229 ZNF254 ZNF280B ZNF285 ZNF354C ZNF385B ZNF567 ZNF583 ZNF584 ZNF608 ZNF718 ZNF75D ZNF770 ZNF787 ZPLD1 ZRANB2
